Paper: PMC4404337
Source: Rummagene, which extracts columns of genes from supplementary tables. Genes are given as human symbols even where the study used another organism, and not in the table's order.

Column: pone.0123476.s004.docx-0-ABL1
Caption: cancer-related genes was used to identify mutations in a cohort of patients with MPN (**S4 Table**)  List of genes included in the TruSeq cancer amplicon panel.(DOCX)  Click here for additional data file
Genes (9): ATM, CDKN2A, APC, BRAF, CSF1R, CTNNB1, CDH1, AKT1, ALK

Column: pone.0123476.s004.docx-0-EGFR
Genes (9): FGFR2, FGFR3, GNA11, ERBB2, FLT3, GNAQ, FBXW7, FGFR1, ERBB4

Column: pone.0123476.s004.docx-0-GNAS
Genes (9): IDH1, JAK3, KIT, KRAS, HNF1A, MET, HRAS, JAK2, KDR

Column: pone.0123476.s004.docx-0-MLH1
Genes (9): RB1, PDGFRA, NOTCH1, MPL, NPM1, PTEN, PIK3CA, PTPN11, NRAS

Column: pone.0123476.s004.docx-0-RET
Genes (7): STK11, SRC, TP53, SMO, VHL, SMAD4, SMARCB1
